Source: Rummagene, which extracts columns of genes from supplementary tables. Genes are given as human symbols even where the study used another organism, and not in the table's order.

Genes (27): ADA, ADGRG1, CCL17, CCL19, CD27, CD274, CD28, CD83, CD8A, CXCL11, CXCL12, FASLG, FGF2, HGF, HMOX1, IL12RB1, IL13, IL5, IL6, LAMP3, MMP12, MMP7, PDCD1LG2, TGFB1, TNFRSF21, TNFRSF4, YES1
Column: KONI_A_2290790_SM3035.docx-1-Cytokines
Caption: supplementary material.docx  Click here for additional data file

Genes (23): ADA, CCL17, CD244, CD27, CD274, CD70, CD83, CXCL10, CXCL11, EGF, FASLG, GZMH, HGF, IL12RB1, IL4, IL5, LAG3, LAMP3, MMP12, TNFRSF12A, TNFRSF21, VEGFA, YES1
Column: KONI_A_2290790_SM3035.docx-1-Missing_data_in_CSF
Caption: supplementary material.docx  Click here for additional data file

Genes (23): CA9, CCL13, CCL4, CD244, CD5, CD70, CXCL1, CXCL10, DCN, EGF, GZMB, GZMH, IL10, IL33, IL4, KLRD1, LAG3, PDCD1, TNF, TNFRSF12A, TNFSF12, VEGFA, YES1
Column: KONI_A_2290790_SM3035.docx-1-Missing_data_in_CSF_1
Caption: supplementary material.docx  Click here for additional data file

Genes (26): ARG1, CA9, CCL13, CCL3, CCL4, CCL7, CD40LG, CD5, CX3CL1, CXCL1, CXCL9, DCN, GZMA, GZMB, IL10, IL2, IL33, KIR3DL1, KLRD1, NOS3, PDCD1, TEK, TNF, TNFSF10, TNFSF12, YES1
Column: KONI_A_2290790_SM3035.docx-1-Missing_data_in_plasma
Caption: supplementary material.docx  Click here for additional data file

Genes (25): ANGPT2, ARG1, CCL23, CCL3, CCL7, CCL8, CD40, CD40LG, CSF1, CX3CL1, CXCL5, CXCL8, CXCL9, GZMA, IFNG, IL18, IL2, KIR3DL1, NCR1, NOS3, PTN, TEK, TNFSF10, TNFSF14, YES1
Column: KONI_A_2290790_SM3035.docx-1-Missing_data_in_plasma_1
Caption: supplementary material.docx  Click here for additional data file

Genes (24): ANGPT1, ANGPT2, CCL2, CCL20, CCL23, CCL8, CD4, CD40, CRTAM, CSF1, CXCL13, CXCL5, CXCL8, ICOSLG, IFNG, IL15, IL18, IL7, NCR1, PGF, PTN, TNFRSF9, TNFSF14, YES1
Column: KONI_A_2290790_SM3035.docx-1-Enroll_in_analysis
Caption: supplementary material.docx  Click here for additional data file

Genes (25): ADGRG1, ANGPT1, CCL19, CCL2, CCL20, CD28, CD4, CD8A, CRTAM, CXCL12, CXCL13, FGF2, HMOX1, ICOSLG, IL13, IL15, IL6, IL7, MMP7, PDCD1LG2, PGF, TGFB1, TNFRSF4, TNFRSF9, YES1
Column: KONI_A_2290790_SM3035.docx-1-Enroll_in_analysis_1
Caption: supplementary material.docx  Click here for additional data file

Genes (11): ADA, ANGPT1, CCL13, CCL17, CD274, CD40, CXCL1, IL7, PTN, TNFSF14, VEGFA
Column: KONI_A_2290790_SM3035.docx-4-Cytokines
Caption: supplementary material.docx  Click here for additional data file

Genes (15): ADGRG1, CCL17, CCL20, CCL23, CXCL1, CXCL10, CXCL11, CXCL13, CXCL5, HGF, IL18, LAMP3, PDCD1, PTN, TEK
Column: KONI_13_2290790.nxml--Cytokines
Caption: predictive biomarker for intracranial tumor response to immunotherapy in NSCLC patients with brain metastases (**Table 2**)  The immunological cytokines in baseline CSF between different clinical groupIntracranial tumor responseTIE2IL-12IL-18PDCD1HGFCXCL10CXCL11LAMP3Durable clinical benefitCytokinesADGRG1CXCL1CCL17CCL20CXCL5CXCL13CCL23PTN

Paper: PMC10761018
